Paper: PMC9247292
Source: Rummagene, which extracts columns of genes from supplementary tables. Genes are given as human symbols even where the study used another organism, and not in the table's order.

Column: DataSheet2.xlsx-Suplementary_table_1-moallelic_gene
Caption: Click here for additional data file
Genes (6): BRCA1, BRCA2, PALB2, RAD51B, RAD51D, XRCC2
